Paper: PMC4527836
Gene lists read by software from the paper's tables and supplementary files (Rummagene). Names were converted to human gene symbols, whatever the organism studied; row order is not kept.

Column: pone.0134910.s003.docx-0-Gene_symbol
Caption: up- or down-regulated during microarray analysis, and they were designed using Primer-Blast software (http://www.ncbi.nlm.nih.gov/tools/primer-blast) (**S1 Table**)  Specific primer sequence for the PCR amplification of selected genes that are up- and down-regulated.Primers were designed using Primer-Blast software and amplification was conducted by using a touch-down PCR reaction. The free ImageJ software was used or the quantitative digital analysis of image data from electrophoresis gels.(DOCX)  Click here for additional data file
Genes (5): ALDH3A2, CD14, IL1R2, MAOB, TLR1
